Paper: PMC10349110
Gene lists read by software from the paper's tables and supplementary files (Rummagene). Names were converted to human gene symbols, whatever the organism studied; row order is not kept.

Column: 41598_2023_28632_MOESM2_ESM.xlsx-Models-ParticipantID
Caption: Supplementary Information 2
Genes (36): ZNF165, CT45A1, SPA17, MORC1, SPACA3, DKKL1, LDHC, NXF2, LUZP4, TFDP3, CCDC110, CTCFL, ACRBP, PAGE5, FATE1, KDM5B, DDX43, HORMAD1, HSPB9, TAF7L, SPO11, FMR1NB, PRSS50, TPTE, TCN1, TEX15, SLCO6A1, ADAM2, MAGEC2, CRISP2, LIPI, LEMD1, SAGE1, DDX53, FTHL17, KNL1

Column: 41598_2023_28632_MOESM2_ESM.xlsx-CFMT-AUS-ParticipantID
Caption: Supplementary Information 2
Genes (48): CTCFL, NXF2, TULP2, PRSS50, CT45A1, FTHL17, DDX43, CRISP2, KNL1, SPACA3, SAGE1, TFDP3, ACTL8, CCDC33, ADAM29, TEX15, MAGEC2, IHO1, TCN1, ADAM2, LIPI, EPPIN, PAGE5, FMR1NB, PRSS54, SPMAP2, HSPB9, TPTE, CCDC110, SPA17, KDM5B, SPO11, HORMAD1, ZNF165, PASD1, DKKL1, COX6B2, LUZP4, ACRBP, RBM46, LDHC, CT55, SLCO6A1, TAF7L, DDX53, MORC1, LEMD1, FATE1
